Paper: PMC3832953
Source: Rummagene, which extracts columns of genes from supplementary tables. Genes are given as human symbols even where the study used another organism, and not in the table's order.

Column: v1.xml-Table_2-Transcription_Factor
Genes (10): NF1, IL6, NRF1, SATB1, FOXA1, FOXO1, SOX9, TBP, NFE2, REPIN1
